Paper: PMC9789960
Gene lists read by software from the paper's tables and supplementary files (Rummagene). Names were converted to human gene symbols, whatever the organism studied; row order is not kept.

Column: 41420_2022_1286_MOESM1_ESM.docx-1-Gene_Name
Caption: sequences of sgRNAs, shRNAs, and siRNAs used for transfection were summarized in Supplementary Table **1**  Supplemental Tables 1–4
Genes (7): ALKBH5, CD274, GAPDH, YTHDF1, YTHDF2, YTHDF3, ZDHHC3

Column: 41420_2022_1286_MOESM1_ESM.docx-2-Antibodies
Caption: sequences of sgRNAs, shRNAs, and siRNAs used for transfection were summarized in Supplementary Table **1**  Supplemental Tables 1–4
Genes (9): ALKBH5, CD274, CD4, CD8A, FOXP3, YTHDF1, YTHDF2, YTHDF3, ZDHHC3
